Gene lists read by software from the paper's tables and supplementary files (Rummagene). Names were converted to human gene symbols, whatever the organism studied; row order is not kept.

Genes (852): A1CF, AAK1, AANAT, AARS1, ABCB11, ABCC10, ABCG2, ABHD12, ABHD14A, ABRAXAS2, ABT1, ACAD10, ACMSD, ACSL6, ACSM1, ACSM2B, ACSM3, ACVR2A, ADAM15, ADCY5, ADGRV1, ADO, ADPGK, AFAP1, AFF1, AGMAT, AGPAT1, AK1, AK7, AKAP13, ALAS1, ALDH2, ALG9, ALOX15B, AMT, ANKRD28, ANKRD34A, ANKRD35, ANO7, ANXA3, AP5B1, APOC1, AQP10, ARHGAP17, ARHGAP9, ARHGEF25, ARHGEF26, ARID1A, ARID3C, ARID5B, ARL14EP, ARL15, ARL2, ARL6IP5, ARMC2, ARNT, AS3MT, ASAH2B, ASB16, ASXL2, ATAT1, ATG2A, ATRAID, ATXN1L, ATXN2, AVIL, B4GALNT1, B4GALT1, BABAM2, BAD, BAG4, BAG5, BAIAP2L1, BANF1, BANF2, BATF2, BAZ1B, BBS4, BCAS3, BCL2L11, BCL7A, BCL7B, BDNF, BICC1, BICRAL, BLTP2, BMPR1B, BMPR2, BNIPL, BRAP, BRI3, BRMS1, BSN, BTD, BTN1A1, BTN2A1, BTN2A2, BTN3A1, BTN3A2, BTN3A3, BUD23, C12orf43, C1QTNF5, C1orf185, C2, C4orf36, C6orf15, CABP1, CAD, CAMKV, CAND2, CARMIL1, CASC3, CASP9, CASZ1, CATSPER1, CATSPERH, CCDC12, CCDC121, CCDC125, CCDC18, CCDC33, CCDC85B, CCDC88B, CCNB1, CCNE2, CD160, CD248, CDC25A, CDC42SE2, CDCA5, CDHR4, CDK4, CDK7, CDKN2C, CEBPA, CELA2B, CELF1, CENPH, CEP89, CERS2, CHID1, CIAO2A, CIMAP1C, CKB, CLDN10, CLDN14, CLDN8, CLEC18A, CLNK, CNIH2, CNNM2, CNTN2, COMMD4, COQ8A, CORT, COX5A, CPEB4, CRIP3, CSF2, CTBP2, CTCF, CTDSP2, CTNNA3, CTSK, CTSS, CUX2, CYP11A1, CYP24A1, DACH1, DAG1, DCDC1, DCP1A, DCST1, DCST2, DCTN2, DCUN1D3, DDHD2, DDIT3, DDR1, DDX1, DEFB131A, DGAT2, DHX36, DNAH3, DNAJA1, DNAJC12, DNAJC13, DNAJC16, DNAJC3, DNAJC30, DNAJC4, DNAJC5G, DPEP2, DPEP3, DPF3, DPY19L4, DPY30, DR1, DRD5, DSPP, DST, DSTYK, DTL, DTX3, DUS2, DYNLRB1, DZIP1, EEF1AKMT2, EFEMP2, EFNA1, EFNA3, EFNA4, EHBP1L1, EHD1, EIF1AD, EIF2B4, EIF2S2, ELP6, ENG, ENKD1, ENSA, EPB41L2, ERBB4, ERI2, ERP29, ESRP1, ESRRA, ETFA, EVX2, FAAP24, FADS1, FADS2, FAF1, FAM13A, FAM219B, FAM53B, FANCA, FAU, FBRSL1, FBXO22, FCSK, FERMT3, FGFR1, FGFRL1, FIGNL2, FKBP6, FLRT1, FLT3, FMN1, FNBP1L, FNDC4, FOSL1, FOXA1, FOXP1, FRK, FSIP1, FST, FTO, FUT8, FXYD2, FXYD6-FXYD2, GAL3ST3, GATA4, GBA3, GCKR, GCNT2, GGT7, GINS1, GLI1, GLS2, GLT8D1, GLUD1, GLYCTK, GMDS, GNL3, GOLGB1, GOLPH3L, GPANK1, GPATCH3, GPHRA, GPN1, GPN2, GPR137, GPR61, GPX6, GRAMD2A, GRB10, GSTA1, GSTA2, GTF2H4, GTF3C2, H1-1, H1-2, H1-5, H2AC1, H2AC16, H2AC4, H2AC6, H2BC1, H2BC12, H2BC13, H2BC15, H2BC17, H2BC5, H3C3, H3C8, H4C1, H4C5, HDAC5, HDLBP, HECTD4, HERC3, HERC4, HERC5, HERC6, HEY2, HFE, HIVEP2, HLA-A, HLA-B, HLA-C, HLA-DQA1, HLA-DQB1, HLF, HMGN4, HNF1A, HNF1B, HNF4A, HNF4G, HORMAD1, HOXD1, HOXD11, HOXD12, HOXD3, HOXD4, HS6ST3, HSD17B13, HSF5, HSP90AA1, HSPA1L, IBSP, IDH2, IFT172, IGF1R, IGF2, ILDR1, IMP3, INHBC, INHBE, INPP4B, INS, INS-IGF2, INSR, INTS8, IP6K1, IPO9, ISL2, ISLR, IST1, ITCH, ITIH1, ITIH3, ITIH4, IVNS1ABP, JAG1, KAT5, KBTBD4, KCNK16, KCNK17, KCNK4, KCNK5, KCNK7, KDF1, KDM4B, KDM6B, KGD4, KIAA2012, KIF5A, KIF9, KLC2, KLF11, KLHL18, KLHL30, KLHL8, KMT5B, KPNB1, KRTCAP2, KRTCAP3, LCAT, LCORL, LCT, LETM2, LHPP, LIF, LIX1L, LMAN2, LMOD1, LMTK2, LPGAT1, LRP1, LRP2, LRRC1, LRRC43, LSM1, LSM2, LSMEM2, LST1, LY6G6F, LYRM1, MACROD1, MAJIN, MAML3, MAN2C1, MAP1LC3A, MAP3K11, MAP4K2, MAPK10, MAPKAPK5, MARK2, MARK3, MARVELD2, MAST3, MBD5, MBD6, MCM6, MECOM, MED4, MEMO1, MEN1, MEPE, MEX3A, MFRP, MIPOL1, MLXIPL, MMP24, MOK, MON1A, MPI, MPPED2, MPV17, MPV17L2, MRLN, MRPL33, MRPL49, MSH5, MSL1, MST1, MST1R, MTF2, MTMR4, MTSS2, MTX1, MTX2, MUC1, MUC22, MUCL3, MUSTN1, MXD3, MYO9A, MYRF, NAA25, NAA38, NAALADL1, NAGA, NAP1L4, NBEAL2, NBPF10, NCAPG, NCOA6, NCOA7, NDUFA6, NDUFS7, NEIL1, NEK4, NEK8, NEO1, NFAT5, NFATC3, NICN1, NINL, NME6, NOP58, NPEPPS, NR2E3, NRBF2, NRBP1, NRBP2, NRG1, NRG4, NRM, NRXN1, NRXN2, NSD3, NSUN3, NT5C2, NT5DC2, NTN4, NUDC, NUDT15, NUDT17, NUDT19, NUDT22, NXPH4, OASL, OR12D3, OR2H2, OR2J3, OR4B1, ORC4, OVOL1, P4HA2, PACS1, PALM2AKAP2, PARP3, PARP6, PAX8, PBRM1, PCNX3, PDE1A, PDE4C, PDLIM4, PDPR, PDZK1, PGBD1, PHETA1, PHETA2, PHF7, PHGDH, PIGS, PIGU, PIGV, PIP4K2C, PIP5K1B, PIP5KL1, PKD1L3, PKD2, PKM, PLA2G15, PLCB3, PLPP5, PNPLA3, POC1A, POLR3C, POLR3GL, POM121, PPARG, PPM1A, PPM1E, PPM1G, PPM1K, PPP1R14B, PPP1R18, PPP2R1B, PPP2R5B, PRDX5, PREB, PRELID1, PRG2, PRG3, PRKAG2, PRKAR2A, PRMT7, PROCA1, PROS1, PRPSAP1, PRR3, PRSS16, PSD4, PSORS1C1, PSORS1C2, PTGS2, PTH1R, PTPN11, PTPN23, PTPN9, PTPRJ, PYGB, PYGM, QRICH2, R3HDM2, RAB1B, RAB24, RAB25, RAB34, RAD17, RAD51C, RAF1, RAI14, RALY, RANBP10, RAPGEFL1, RAPSN, RARA, RASGRP2, RBBP5, RBKS, RBM14, RBM14-RBM4, RBM4B, RBM5, RBM6, RBM8A, RBMS1, RBMS2, RCN2, RCOR2, REEP3, RELA, RERG, RFT1, RGS14, RGS17, RGS19, RHOA, RHPN2, RIN1, RNASEH2C, RNF115, RNF123, RNF145, RNF2, RNF43, RPL23A, RPL31, RPL6, RPP21, RPS6KA4, RREB1, RSKR, SAMM50, SANBR, SART1, SBF2, SCAMP2, SCAP, SCAPER, SCGN, SDF2, SEMA3G, SEMA7A, SENP2, SENP8, SEPTIN4, SETD2, SETDB1, SF1, SFMBT1, SFTA2, SH2B3, SHLD2, SHMT2, SIN3A, SIPA1, SIRT1, SKA2, SKI, SLC14A2, SLC15A2, SLC16A10, SLC16A9, SLC17A1, SLC17A2, SLC17A3, SLC17A4, SLC22A11, SLC22A12, SLC22A2, SLC22A3, SLC22A4, SLC22A5, SLC22A7, SLC25A21, SLC29A2, SLC2A2, SLC2A9, SLC30A3, SLC38A4, SLC4A1AP, SLC50A1, SLC5A1, SLC5A6, SLC5A9, SLC67A1, SLC68A1, SLC7A6, SLC7A6OS, SLC7A9, SLC9B2, SLCO1B1, SMLR1, SMU1, SNUPN, SNX1, SNX15, SNX17, SNX32, SOAT1, SPARCL1, SPATA31H1, SPATA6, SPCS1, SPDYC, SPIN1, SPINK8, SPP1, SPPL2A, SPPL3, SPRYD4, SPTBN2, SRD5A2, SSR1, ST3GAL2, ST6GALNAC4, STAB1, STAC3, STC1, STIMATE, STIMATE-MUSTN1, STIP1, STK32C, STRA6, STX1A, SUFU, SUMO1, SUPT6H, SUPT7L, SWT1, SYVN1, TBC1D8, TBKBP1, TBL2, TBX2, TCTA, TDRD12, TECPR1, TEX14, TFCP2L1, TFDP2, TH, THBS3, THUMPD1, TKT, TLCD1, TLR9, TM4SF4, TM7SF2, TMC4, TMED5, TMEM11, TMEM116, TMEM151A, TMEM171, TMEM174, TMEM266, TMF1, TNNC1, TNRC6B, TNXB, TOP1, TOP2A, TOP6BL, TP53INP1, TP53INP2, TRAF3, TRAF3IP2, TRAFD1, TRAIP, TRIM26, TRIM27, TRIM29, TRIM31, TRIM37, TRIM38, TRIM39, TRIM39-RPP21, TRIM46, TRIM50, TRIM54, TRIM73, TRMT1L, TRMT61A, TRPT1, TSFM, TSNAX, TSNAXIP1, TSPAN4, TUBB, UBA3, UBA7, UBALD2, UBD, UBE2O, UBE2Q2, UBXN4, UCKL1, UMOD, UNC5C, UNCX, UQCC5, USP2, USP34, USP38, USP50, VAC14, VARS1, VAX2, VEGFB, VPS37D, VPS51, WDR1, WDR20, WDR82, WHR1, WWP1, WWP2, XPO1, YIF1A, ZBTB7B, ZDHHC18, ZDHHC21, ZFPL1, ZKSCAN3, ZKSCAN4, ZKSCAN5, ZKSCAN8, ZNF165, ZNF184, ZNF276, ZNF311, ZNF318, ZNF322, ZNF391, ZNF512, ZNF512B, ZNF513, ZNF518B, ZNF589, ZNF655, ZNF789, ZNF816, ZNF816-ZNF321P, ZNF821, ZNF827, ZNF839, ZNHIT2, ZSCAN12, ZSCAN16, ZSCAN23, ZSCAN26, ZSCAN31, ZSCAN9
Column: RSSN_A_2662625_SM3839.xlsx-ST7_MAGMA_urate-Supplementray_Table_7_Gene-based_association_results_of_urate_by_MAGMA

Genes (2132): AAGAB, AAMP, AARSD1, AASS, ABCA3, ABCB8, ABCC10, ABCF2, ABCG2, ABHD15, ABHD16A, ABI1, ABI2, ABL1, ABO, ABR, ABT1, ACADVL, ACBD4, ACHE, ACKR5, ACO2, ACOXL, ACP2, ACSF2, ACSS2, ACTL10, ACTR2, ACVR2B, ACYP1, ACYP2, ADAM12, ADAMTS13, ADAMTS14, ADAMTSL1, ADAMTSL3, ADAP2, ADCY4, ADCY5, ADCY6, ADCY9, ADGRD1, ADRA2B, AFF1, AFF3, AFF4, AGAP1, AGAP2, AGAP3, AGBL2, AGMAT, AGMO, AGRP, AHNAK, AIF1, AKAP11, AKAP12, AKAP5, AKAP9, AKIP1, AKR1C3, ALG12, ALOX15B, ALPL, ALS2, AMBRA1, AMT, ANAPC1, ANAPC10, ANGPT2, ANK3, ANKFN1, ANKFY1, ANKH, ANKRD13B, ANKRD36C, ANKRD44, ANKRD54, ANKS1A, ANXA13, ANXA9, AP1B1, AP3D1, AP4E1, AP5B1, APC, APEH, APOC3, APOLD1, APPBP2, APPL1, AQP1, AQP11, ARF3, ARF4, ARFGAP2, ARHGAP1, ARHGAP15, ARHGAP17, ARHGAP18, ARHGAP24, ARHGAP25, ARHGAP26, ARHGAP27, ARHGAP31, ARHGAP35, ARHGEF12, ARHGEF19, ARHGEF3, ARID1A, ARID1B, ARID5B, ARIH2, ARL13B, ARL14EP, ARL17B, ARL4D, ARL6IP1, ARL6IP4, ARL6IP6, ARMC12, ARMH3, ARMS2, ARPC2, ARRDC2, ARSB, ARSG, ART4, ASAP1, ASB14, ASB16, ASB3, ASB8, ASCC2, ASIC3, ASPSCR1, ASTL, ASTN2, ATE1, ATF1, ATF7, ATG13, ATG7, ATG9B, ATP2B1, ATP5F1B, ATP5MC2, ATP5MF-PTCD1, ATP6V0A1, ATP6V0D1, ATP6V1A, ATXN10, ATXN3, ATXN7L1, ATXN7L3, AUTS2, AXIN1, AXIN2, AXL, AZGP1, AZU1, B3GNT8, B4GALNT3, B4GALT1, B9D2, BACH2, BAD, BAG5, BAG6, BAHCC1, BARX1, BAZ1A, BBOX1, BCAS3, BCKDHB, BCL11A, BCL2, BCL2L1, BCL2L11, BCL2L14, BCL7A, BCL7C, BCL9L, BCO2, BDNF, BICC1, BICDL1, BIN3, BLK, BMP2, BMP4, BMP5, BMP8A, BMPER, BMPR1A, BMPR1B, BMPR2, BNC2, BOC, BOLA1, BPNT1, BRCA1, BRD1, BSN, BTBD16, BTBD18, BTG1, BTG4, BTN2A1, BTN2A2, BTN3A1, BTN3A2, BTN3A3, C10orf67, C11orf16, C11orf24, C11orf58, C11orf86, C14orf39, C16orf86, C1QL1, C1QTNF12, C1QTNF4, C1orf105, C1orf146, C1orf185, C1orf53, C2, C22orf23, C22orf31, C2CD2L, C3orf62, C4orf36, C6orf47, C6orf58, C8orf74, C9, CA7, CA9, CABLES1, CACFD1, CACNA1C, CACNA1D, CACNB3, CADM1, CAMKV, CAMSAP2, CAPNS2, CAPZA1, CAPZB, CARMIL1, CARMIL2, CASKIN1, CASP9, CASTOR1, CATSPER3, CATSPER4, CATSPERZ, CBARP, CBFA2T2, CBFB, CBL, CBX1, CBY1, CCDC117, CCDC12, CCDC134, CCDC152, CCDC157, CCDC170, CCDC34, CCDC6, CCDC62, CCDC66, CCDC71, CCDC85B, CCDC88B, CCDC91, CCDC92, CCDC93, CCDC97, CCM2, CCND1, CCND2, CCNF, CCNT1, CCRL2, CD109, CD300LG, CD44, CD68, CDC20B, CDC25A, CDC42, CDC42BPA, CDCA2, CDCA5, CDH11, CDH3, CDHR3, CDHR4, CDK15, CDK2AP1, CDK5, CDK5RAP1, CDK6, CDK9, CDKN2C, CDKN3, CDYL, CELA3A, CELA3B, CELF1, CELSR2, CENPT, CEP120, CEP192, CEP295NL, CEP85L, CEP89, CERS5, CES2, CES3, CES4A, CFAP100, CFAP97D1, CFL2, CGB7, CHAC2, CHADL, CHD3, CHD4, CHD6, CHEK2, CHPF2, CHRM1, CHRM4, CHRNB1, CHTF8, CHUK, CIAO2B, CIB1, CIMIP6, CIMIP7, CISD3, CKAP5, CKB, CLDN14, CLDN23, CLDN7, CLHC1, CLIC5, CLMN, CLNS1A, CMIP, CNOT12, CNOT4, COA8, COASY, COL11A1, COL13A1, COL21A1, COL2A1, COLEC10, COPS3, COPZ2, COQ8A, CORO6, CORO7, CORO7-PAM16, COX14, COX4I2, COX6C, CPEB2, CPEB4, CPED1, CPLANE2, CPLX1, CPN1, CPNE5, CPNE8, CPSF7, CPT1A, CRADD, CRB1, CREB3, CREB3L1, CREB5, CRELD2, CRHR1, CRIP3, CRTAP, CRTC3, CRYBA1, CRYBG2, CRYGN, CRYZ, CSDC2, CSKMT, CSNK1G3, CSNK2B, CSRNP2, CSTPP1, CTBP1, CTBP2, CTCF, CTDNEP1, CTIF, CTNNB1, CTNND1, CTPS1, CTSB, CTSF, CTTNBP2NL, CTU2, CYB5B, CYBRD1, CYP11B1, CYP19A1, CYP20A1, CYP26B1, CYP27B1, CYP2C19, CYP2C9, CYP2S1, CYP51A1, CYS1, DAAM2, DAB2, DAG1, DALRD3, DAND5, DBF4B, DCAF1, DCAF16, DCAKD, DCDC1, DCPH1, DCUN1D1, DDB2, DDN, DDX17, DDX18, DDX23, DDX59, DDX6, DEF6, DEFB134, DEFB135, DEFB136, DENND1A, DENND1B, DENND2B, DENND4A, DENND6A, DENR, DEPTOR, DGKG, DGKH, DGKQ, DGKZ, DHRS12, DHRS7, DHX29, DICER1, DIP2A, DIP2B, DIRAS3, DISP1, DLC1, DLEU7, DLG1, DLX5, DLX6, DMC1, DMP1, DMWD, DNAH10, DNAH12, DNAH2, DNAH7, DNAJC11, DNAJC15, DNAJC16, DNAJC28, DNAL4, DNASE1L2, DNM3, DNMT3A, DOCK5, DOCK8, DOCK9, DOK7, DOP1A, DOT1L, DPEP1, DPEP2, DPEP3, DPH1, DPP8, DPYD, DPYSL4, DRC12, DSCC1, DSPP, DST, DTX4, DUS1L, DUSP15, DUSP3, DUSP4, DUSP5, DUSP6, DYDC1, DYM, DYNC1I1, DYNC1LI2, DYNLRB1, E2F1, E2F2, E2F4, E4F1, EBF1, EBPL, ECHDC1, ECI1, EDC4, EDEM2, EEA1, EEF1A1, EEF1AKMT2, EEF1G, EEF2, EEF2K, EFCAB5, EFNA1, EFR3B, EGF, EGFR, EHBP1L1, EHD4, EHMT2, EI24, EIF2B2, EIF2S2, EIF3E, EIF3H, EIF3L, EIF4A1, EIF5, ELL, ELMO3, ELP6, EMC2, EMID1, EMILIN3, EML3, EML6, EMP1, EMP2, EN1, ENG, ENO1, ENPP2, ENPP6, EP300, EPB41L2, EPDR1, EPHA4, EPHB4, EPM2A, EPO, EPRS1, EPSTI1, ERC1, ERC2, ERCC1, ERG, ERGIC2, ERI1, ERLEC1, ERLIN1, ERO1A, ERP27, ERVW-1, ESPL1, ESR1, ESR2, ESRRA, ETFA, ETS1, EVI5, EVX1, EWSR1, EXOC3L1, EXOG, EXOSC10, EYA1, EYA2, EYA4, F2, FAAP24, FADS1, FADS2, FAF1, FAIM2, FAM110D, FAM111A, FAM111B, FAM114A2, FAM117A, FAM117B, FAM120A, FAM133B, FAM13A, FAM167A, FAM171A2, FAM177A1, FAM180B, FAM186A, FAM221B, FAM227A, FAM3C, FAM53B, FANCA, FANCC, FANCE, FAR2, FAT1, FAT3, FAXDC2, FBLIM1, FBLN7, FBN1, FBN2, FBP1, FBP2, FBXL19, FBXL22, FBXO24, FBXO46, FBXW4, FBXW9, FCHO2, FDFT1, FEN1, FEZ1, FGD3, FGF1, FGF11, FGFRL1, FHOD1, FICD, FIP1L1, FKBP2, FKBP5, FKRP, FLCN, FLI1, FLNB, FMC1-LUC7L2, FMN1, FMN2, FMNL2, FMO3, FNBP4, FOLH1, FOSB, FOXC1, FOXK2, FOXL1, FOXN3, FOXP1, FOXP2, FOXP4, FOXRED2, FOXS1, FPGS, FPR3, FRMD8, FRRS1L, FRZB, FSCN2, FTCD, FTO, FUBP3, FXR2, FXYD4, FYCO1, FZD4, FZD7, G6PC3, GAB2, GADD45GIP1, GAK, GAL, GANAB, GARNL3, GARRE1, GAS2L1, GATA4, GATAD1, GCAT, GCDH, GDF15, GDF9, GDPGP1, GEMIN5, GFI1, GFOD2, GFRAL, GGT7, GHR, GIGYF1, GIGYF2, GJC1, GKAP1, GLB1, GLCE, GLDN, GLIS1, GLIS2, GLP2R, GLS, GLT8D1, GMDS, GNA12, GNAQ, GNB2, GNG7, GNL3, GNRH1, GOLIM4, GORAB, GPANK1, GPATCH1, GPATCH3, GPC6, GPI, GPN2, GPR137, GPR137C, GPR141, GPR25, GPR75, GPR75-ASB3, GPRC5D, GPS1, GPX1, GPX4, GPX5, GPX6, GPX8, GRAMD1B, GRID2IP, GRK5, GSDMC, GSG1, GSN, GSPT1, GSS, GTF2I, GTPBP1, GTSE1, GUCY2D, H1-1, H1-5, H1-7, H2AC1, H2AC16, H2AC6, H2BC11, H2BC12, H2BC13, H2BC15, H2BC18, H2BC21, H2BC5, H3C11, H3C3, H4C13, H4C2, H4C3, HABP2, HARBI1, HCAR2, HCN4, HCRTR2, HDAC4, HDAC5, HECW2, HERC1, HEXIM1, HEYL, HFE, HHAT, HHIP, HIBADH, HIC1, HIC2, HIGD1C, HINT3, HIP1, HIP1R, HIPK1, HIVEP3, HLA-A, HLA-B, HLA-G, HLCS, HM13, HMGA1, HMGA2, HMGCLL1, HMGXB3, HMHB1, HNRNPA1, HNRNPF, HNRNPK, HNRNPM, HNRNPR, HNRNPUL1, HORMAD2, HOXA1, HOXA10, HOXA11, HOXA13, HOXA3, HOXA5, HOXA6, HOXA9, HOXC10, HOXC11, HOXC4, HOXC9, HOXD12, HOXD3, HPGDS, HRH1, HROB, HS6ST1, HSCB, HSD11B2, HSD17B1, HSD17B13, HSD17B6, HSF4, HSP90B1, HSPA1A, HSPA1B, HSPA1L, HSPA4, HSPB7, HSPG2, IARS2, IBSP, ICA1L, ID1, ID3, IDUA, IER2, IFI35, IFT80, IGDCC4, IGF2BP2, IGFBP7, IGHMBP2, IHO1, IKZF2, IKZF4, IL12RB1, IL17RD, IL18, IMPG2, ING3, INPP5A, INPP5B, INSC, INSIG2, INTS14, INTS2, INTS5, IP6K1, IP6K2, IQCH, IQCK, IQGAP1, IRAG1, IRF2BP2, IRS1, IRS2, IRX5, ISL1, ISYNA1, ITCH, ITGA1, ITGA3, ITGB5, ITGB8, ITIH1, ITIH3, ITIH4, ITPR1, ITPR2, ITSN1, JAG1, JAKMIP3, JARID2, JAZF1, JHY, JMJD4, JOSD1, KANK1, KANSL1, KANSL2, KANSL3, KAT5, KAT8, KCNAB1, KCND2, KCNIP2, KCNJ13, KCNK7, KCNMA1, KCNN1, KCTD19, KCTD9, KDELR3, KDF1, KDM6B, KIAA0408, KIAA1549, KIAA1614, KIAA2012, KICS2, KIF18B, KIF1B, KIF25, KIF3C, KIF6, KIF9, KISS1R, KLB, KLC1, KLF11, KLF12, KLF2, KLF3, KLF6, KLF9, KLHDC8B, KLHL17, KLHL18, KLHL21, KLHL8, KMT2D, KMT5A, KNOP1, KPNA3, KREMEN1, KRIT1, KRTCAP2, KYAT3, L3MBTL2, L3MBTL3, LACTB, LACTB2, LACTBL1, LALBA, LAMB2, LARP1, LAYN, LBHD1, LCLAT1, LCOR, LCORL, LDB1, LDB3, LDLRAD2, LDLRAD4, LEAP2, LEKR1, LGR4, LHX9, LIF, LIMA1, LIMCH1, LIN28A, LIN28B, LIN7C, LLGL2, LMF1, LMNB1, LMX1B, LNPK, LNX1, LPAR3, LPAR5, LPCAT2, LPIN3, LPXN, LRCH1, LRMDA, LRP3, LRP4, LRP5, LRP6, LRPAP1, LRRC1, LRRC10B, LRRC25, LRRC27, LRRC36, LRRC37A, LRRC45, LRRC8B, LRRD1, LSM12, LSM2, LTB4R, LTBP3, LUC7L, LUC7L2, LY6G6F, LYL1, LYLDT1, LYPLAL1, MACF1, MACO1, MACROD1, MACROD2, MADD, MAEA, MAN2B1, MANEAL, MAP1B, MAP1LC3A, MAP2K2, MAP3K11, MAP3K12, MAPK10, MAPT, MARCO, MARK3, MAS1L, MASP2, MATCAP1, MBL2, MBNL1, MC1R, MC5R, MCIDAS, MCPH1, MDK, MECOM, MED13, MED13L, MED22, MEI1, MEIOC, MEIS1, MEOX1, MEOX2, MEPCE, MEPE, MERTK, METTL16, METTL2A, MFAP3, MFHAS1, MGMT, MGP, MICALL1, MICOS10, MICOS10-NBL1, MIMS1, MINDY1, MIPEP, MKLN1, MKNK1, MKX, MLH3, MLPH, MLX, MMD, MMP14, MMP16, MMP2, MMP9, MNAT1, MOB3C, MON1A, MOSMO, MOV10, MPDU1, MPG, MPHOSPH9, MPP2, MPP3, MPP7, MRC2, MROH9, MRPL21, MRPL22, MRPL28, MRPL49, MRPL52, MRPS28, MRPS6, MRTFA, MS4A14, MS4A2, MS4A3, MS4A4A, MS4A4E, MS4A6A, MS4A6E, MS4A7, MSMO1, MSMP, MSRA, MSRB2, MSRB3, MST1, MST1R, MTA2, MTCH2, MTCL3, MTERF1, MTERF2, MTF1, MTHFD1, MTIF2, MTMR11, MTMR3, MTMR9, MTOR, MTREX, MTRFR, MTX1, MUC1, MUC13, MUSK, MUSTN1, MXD3, MYBPC3, MYBPHL, MYH7B, MYH9, MYLK2, MYLK4, MYO1A, MYRF, MZF1, N4BP1, N4BP2L1, N4BP2L2, NAA38, NAA50, NAALADL1, NAB1, NAB2, NACA, NAE1, NAGLU, NAGS, NARS2, NBEAL1, NBEAL2, NBL1, NBR1, NCAM1, NCAPG, NCKAP1, NCKAP5, NCKAP5L, NCOA6, NCOR2, NCR3, NDST3, NDUFV2, NEBL, NECAB3, NEGR1, NEIL2, NEK10, NEK3, NEK4, NEK6, NEK9, NELFE, NEMP1, NFAT5, NFATC1, NFATC4, NFE2L1, NFIA, NFIC, NFIX, NFKB2, NGEF, NGRN, NHERF2, NIBAN2, NICN1, NIN, NKAPL, NLK, NME8, NMT1, NOA1, NOB1, NOC2L, NOL3, NOP2, NOP58, NOS1AP, NOTUM, NPAS4, NPR2, NPTXR, NQO1, NR0B2, NR1H3, NR3C1, NRAP, NREP, NRIP3, NSF, NSMCE4A, NSRP1, NSUN3, NT5C1A, NT5E, NTHL1, NTN1, NUDC, NUDT19, NUDT6, NUFIP2, NUP160, NUTF2, NUTM2F, NXN, NYAP1, OGA, OGFOD2, OLFML3, OOSP2, OR10AD1, OR10C1, OR11A1, OR12D3, OR14J1, OR2AE1, OR2B2, OR2J2, OR4B1, OR4S1, OR4X1, OR5B12, OR5D13, OR5J2, OR5T2, OR5V1, OR8J1, OR8J3, OR8S1, OSM, OSR2, OTUD4, OTUD7B, OVCA2, OVOL1, OXCT1, P2RX3, P4HTM, PABPC4, PACS1, PACSIN3, PAFAH1B1, PALM2AKAP2, PAM16, PANK2, PAPSS2, PARD3, PARD6A, PAX2, PAX8, PBRM1, PC, PCGF3, PCIF1, PCNP, PCNT, PCNX3, PCOLCE2, PCSK1, PDE12, PDE2A, PDE7B, PDE8A, PDGFC, PDIA2, PDLIM5, PDLIM7, PDP2, PDS5B, PEX1, PEX14, PFKM, PGAP6, PGBD1, PGD, PGM3, PGS1, PHAF1, PHF13, PHF2, PHF5A, PHLDB1, PIAS4, PICK1, PIEZO1, PIGC, PIGN, PIGU, PIGV, PILRA, PILRB, PINLYP, PINX1, PIP4K2B, PITPNB, PITPNM2, PITX1, PJA2, PKD1, PKD2, PKD2L1, PKDCC, PKDREJ, PKN2, PKNOX2, PLA2G10, PLAG1, PLB1, PLCB3, PLCD3, PLCG1, PLD6, PLEKHA1, PLEKHG4, PLEKHG5, PLEKHG7, PLEKHH3, PLEKHM1, PLEKHM3, PLEKHN1, PLET1, PLPP1, PLPP3, PLPPR3, PLTP, PLXDC2, PLXNA2, PLXNB2, PLXND1, PMFBP1, PNKD, PNPO, POLA2, POLDIP2, POLR1G, POLR2A, POLR2B, POLR2E, POLR2F, POLR3H, POM121L2, POP7, PPA2, PPARA, PPARD, PPARG, PPIF, PPM1D, PPM1H, PPM1N, PPP1CB, PPP1R13B, PPP1R13L, PPP1R14B, PPP1R36, PPP1R3B, PPP1R9B, PPP2CA, PPP2R1B, PPP2R3C, PPP6R2, PPP6R3, PPRC1, PRAG1, PRDM12, PRDX5, PRELID1, PRIM1, PRKAG1, PRKAR1B, PRKAR2A, PRKCE, PRKD2, PRKD3, PRKG1, PROCR, PRORP, PROS1, PRPF40A, PRPF8, PRPH, PRR14, PRRC2A, PRRX1, PRSS3, PRSS55, PRUNE1, PRXL2A, PSEN2, PSKH1, PSMA5, PSMB3, PSMB7, PSME4, PSPC1, PTBP1, PTCD1, PTCH1, PTCHD3, PTF1A, PTGES3, PTGES3L, PTGES3L-AARSD1, PTPDC1, PTPMT1, PTPN23, PTPRG, PTPRJ, PTPRZ1, PTS, PTX3, PWWP2B, PXMP4, PXYLP1, PYY, QNG1, QRICH1, RAB11FIP3, RAB11FIP4, RAB18, RAB24, RAB26, RAB35, RAB3GAP2, RAB5B, RABGAP1, RABGAP1L, RAC3, RAD51B, RAD54L2, RAF1, RAI1, RALY, RANBP10, RANGAP1, RAP1GAP, RAPH1, RAPSN, RARB, RASA2, RASGRF2, RASL10A, RASSF8, RBBP9, RBM14, RBM14-RBM4, RBM4, RBM48, RBM4B, RBM5, RBM6, RBMS3, RBPJ, RBX1, RCL1, RDH16, REEP5, RELA, RELCH, REM1, RERE, RERG, REST, RETREG3, REXO4, RFLNA, RFNG, RFT1, RFX2, RGCC, RGS11, RGS9, RGS9BP, RHBDD3, RHBDF1, RHCE, RHEBL1, RHOA, RHOC, RHPN2, RIBC2, RIC8B, RIIAD1, RILPL2, RIN3, RIPOR1, RIPOR2, RMND1, RNASEH2C, RND1, RND2, RNF123, RNF146, RNF212, RNF215, RNF39, RNMT, RNPS1, ROBO1, ROM1, RP1L1, RPAP2, RPL10A, RPL24, RPL7A, RPP21, RPS12, RPS26, RPS27A, RPS6KA5, RPS6KL1, RRAD, RREB1, RSAD1, RSF1, RSL1D1, RSPH6A, RSPO2, RSPO3, RTN2, RTN4, RTP3, RUNX2, RWDD2A, SACK1B, SALL1, SAMD12, SAMD14, SAMD4A, SAP25, SARM1, SASH1, SAT2, SATB2, SAXO1, SAXO4, SBF1, SBNO1, SBNO2, SCAND3, SCAP, SCFD2, SCGN, SCMH1, SCNN1G, SCUBE2, SCUBE3, SCYL1, SDC3, SDF2, SDF4, SDHAF2, SDHAF3, SEC24D, SELENOO, SELENOP, SEM1, SEMA3A, SEMA3D, SEMA3F, SEMA4B, SENP1, SENP2, SENP3, SENP7, SEPTIN11, SEPTIN9, SERPINC1, SERPINF2, SERTAD2, SERTAD4, SETBP1, SETD2, SF3A1, SF3A3, SF3B4, SFMBT1, SFRP4, SGCA, SGIP1, SGSM2, SGTA, SH2D3C, SH3PXD2A, SHBG, SHPRH, SHROOM1, SIK3, SIM1, SIPA1, SIRAL2, SIX1, SIX4, SIX6, SKAP1, SKAP2, SKP1, SLC10A6, SLC11A2, SLC12A4, SLC12A9, SLC14A2, SLC16A6, SLC17A1, SLC17A2, SLC17A3, SLC17A4, SLC18B1, SLC1A3, SLC22A1, SLC22A7, SLC22A9, SLC24A1, SLC25A13, SLC25A17, SLC25A20, SLC26A1, SLC26A2, SLC27A5, SLC2A6, SLC30A10, SLC35G5, SLC35G6, SLC37A2, SLC38A2, SLC38A3, SLC38A6, SLC38A9, SLC43A3, SLC45A1, SLC45A4, SLC46A1, SLC4A1, SLC4A2, SLC50A1, SLC5A11, SLC5A3, SLC61A1, SLC66A1, SLC6A4, SLC71A2, SLC7A10, SLC7A6OS, SLC7A9, SLC8A1, SLC9A5, SLCO1A2, SLCO1B1, SLFNL1, SLMAP, SLX4IP, SMAD3, SMAD5, SMAD7, SMAD9, SMARCAD1, SMARCD3, SMC1B, SMG1, SMG6, SMIM29, SMLR1, SMOC1, SMOC2, SNAP47, SNTA1, SNTB2, SNU13, SNX11, SNX13, SNX15, SNX32, SOBP, SOWAHA, SOX10, SOX5, SOX6, SOX7, SP7, SPACDR, SPAG5, SPAG9, SPATA12, SPATA13, SPATA20, SPATA33, SPATS2L, SPDYA, SPDYE3, SPECC1, SPEM2, SPEN, SPG7, SPIN1, SPIRE2, SPMAP1, SPON2, SPP1, SPPL2A, SPPL2C, SPRED2, SPSB1, SPTBN1, SPTBN2, SPTLC3, SRARP, SRCAP, SREBF2, SRM, SRP19, SRP54, SRR, SRRT, SSBP4, SSH2, SSPN, SSR1, SSR3, ST7L, STAMBP, STAT1, STAT5A, STAT5B, STH, STIMATE, STIMATE-MUSTN1, STK11, STK3, STK32C, STKLD1, STOM, STRN4, STX10, STX19, STX8, STXBP1, SULT1B1, SULT1E1, SUMF1, SUMO1, SUN2, SUPT3H, SURF1, SURF2, SURF4, SV2A, SVEP1, SVIL, SYN3, SYNE1, SYT12, SYT13, SYT14, TAC3, TACC2, TACR3, TAF2, TANC1, TAOK1, TARDBP, TARP, TAS1R1, TASOR, TAX1BP1, TBC1D10A, TBX15, TBX2, TBX3, TBX4, TCF20, TCF25, TCF4, TCF7, TCF7L1, TCF7L2, TCIRG1, TCTA, TDP2, TDRD12, TEAD3, TEF, TEK, TENT5A, TERB1, TERF2, TESMIN, TET1, TET2, TEX12, TFAP4, TFCP2, TFPI, TGFA, TGFB1, TGFB2, TGFBI, TGFBR2, TGFBR3, THADA, THAP3, THBS3, THEMIS, THOP1, THRB, THSD4, TIAM2, TIGD3, TIGD6, TIGD7, TIMM22, TIMP2, TIPARP, TIPE3, TLE3, TLK2, TLN1, TLN2, TMBIM1, TMC4, TMCC1, TMED10, TMED6, TMEM101, TMEM106A, TMEM106C, TMEM121, TMEM135, TMEM138, TMEM151A, TMEM167A, TMEM175, TMEM208, TMEM216, TMEM218, TMEM245, TMEM258, TMEM263, TMEM266, TMEM273, TMEM43, TMEM50A, TMEM82, TMEM87B, TMEM89, TMEM8B, TMEM91, TMEM92, TMEM9B, TMPPE, TMPRSS12, TMT1A, TMUB2, TMX2, TNFAIP1, TNFRSF11A, TNFRSF11B, TNFRSF17, TNFRSF19, TNFRSF4, TNFSF11, TNFSF12, TNFSF12-TNFSF13, TNFSF13, TNKS, TNPO1, TNPO2, TNRC6A, TOB2, TOMM22, TOP1, TOP6BL, TP53INP2, TPCN2, TPM2, TPPP3, TPX2, TRABD, TRABD2B, TRADD, TRAF7, TRAIP, TRAM1, TREH, TREX1, TRG, TRIB2, TRIM13, TRIM26, TRIM27, TRIM31, TRIM32, TRIM38, TRIM39, TRIM39-RPP21, TRIM40, TRIM46, TRIOBP, TRIP11, TRIP6, TRMT11, TRMT61A, TRMT61B, TRMU, TRPC4AP, TRPC7, TRPS1, TRPT1, TSC2, TSC22D4, TSNAXIP1, TSPAN10, TSPAN12, TSPAN14, TSPAN9, TSPYL6, TSR1, TTC17, TTC28, TTC38, TUBA1C, TUBG2, TUBGCP6, TULP4, TUT1, TXLNB, TXN2, TXNDC16, TYR, TYW3, UBA7, UBAP2, UBD, UBE2E3, UBE2L3, UBE2R2, UBE3D, UBIAD1, UBTF, UBXN1, UFSP1, UGGT1, ULK4, UMPS, UNC93B1, UQCC3, UQCR10, UQCRQ, UROC1, USF3, USP19, USP3, USP31, USP4, USP48, USP50, USP8, UTP4, UVSSA, VAPB, VARS1, VASN, VASP, VEPH1, VGLL4, VKORC1, VMA12, VNN2, VPS13B, VPS37C, VPS4A, VPS51, VSTM4, VTI1A, VTN, VWA1, VWA3A, VWA8, WARS2, WDFY2, WDR43, WDR6, WDR81, WDR86, WDR88, WDSUB1, WIPF3, WLS, WNK4, WNT10B, WNT16, WNT2B, WNT3, WNT4, WNT7B, WWC2, WWOX, WWP2, XBP1, XKR6, XKR9, XPNPEP3, XRCC3, XRCC4, XRN1, XTBD1, YDJC, ZAN, ZBED4, ZBTB1, ZBTB12, ZBTB17, ZBTB2, ZBTB25, ZBTB37, ZBTB38, ZBTB39, ZBTB4, ZBTB40, ZBTB46, ZBTB48, ZBTB7A, ZBTB7C, ZC2HC1C, ZC3H6, ZC3H7B, ZCCHC24, ZCWPW1, ZDHHC1, ZDHHC18, ZDHHC5, ZFAT, ZFHX3, ZFP36L2, ZFP57, ZFP91, ZFYVE21, ZHX3, ZIC5, ZKSCAN3, ZKSCAN4, ZKSCAN5, ZMAT5, ZNF10, ZNF132, ZNF140, ZNF169, ZNF232, ZNF263, ZNF268, ZNF276, ZNF283, ZNF318, ZNF322, ZNF324B, ZNF335, ZNF341, ZNF366, ZNF396, ZNF397, ZNF408, ZNF423, ZNF436, ZNF438, ZNF460, ZNF484, ZNF584, ZNF593, ZNF638, ZNF641, ZNF646, ZNF655, ZNF664, ZNF668, ZNF678, ZNF704, ZNF75A, ZNF76, ZNF774, ZNF789, ZNF800, ZNF827, ZNF891, ZNHIT2, ZNRD2, ZNRF3, ZSCAN12, ZSCAN16, ZSCAN23, ZSCAN26, ZSCAN31, ZSCAN9, ZXDC, ZZEF1
Column: RSSN_A_2662625_SM3839.xlsx-ST8_MAGMA_eBMD-Supplementray_Table_8_Gene-based_association_results_of_eBMD_by_MAGMA

Paper: PMC13107986
